Paper: PMC9715646 (part 1 of 4)
Gene lists read by software from the paper's tables and supplementary files (Rummagene). Names were converted to human gene symbols, whatever the organism studied; row order is not kept.

Column: 41467_2022_35089_MOESM4_ESM.xlsx-A_TPC1-DMSOvsNutlin-Unnamed_9
Caption: It has been previously demonstrated that small molecule inhibitors of MDM2 and PPM**1**  Supplementary Data 1
Genes (2127): DHRS2, FAM174A, TOB1, FNDC1, ZFYVE1, CYP1B1, NOP53, WDR83, MAP2K4, ZNF333, RETREG3, BEX4, ZSCAN31, SPATA7, FIG4, HDAC9, EEIG1, ESPN, ZNF524, FOXO4, LTBP2, EEF1A1, CCDC28A, ZFTRAF1, CACNA2D4, ZSWIM4, MINDY1, JUND, MOGS, GLB1, ABCB6, CORO2A, ERAP1, GPR87, CRYZL1, DRAXIN, KRABD3, TMEM253, DDX59, FUT1, HEATR5B, RETSAT, RAB2B, SEC31A, ZNF181, ARHGEF37, SNX1, EPG5, PLEKHA1, EVI5L, ODAD3, THPO, DNAH10, TIMD4, TTLL1, DPF3, MEF2D, IKBIP, LAMTOR4, TMEM175, SLC60A2, ZNF846, RFX3, MMP28, EPAS1, RALGDS, SH3BGRL2, DNASE1, LAMTOR2, PCYT1A, ATP8A2, MTFR1L, TTC39B, CLCA2, MAN2C1, ATP6V1A, EPHB3, BCL2L1, HEXA, SULF2, BANK1, RHOD, POLD4, MAN2B2, DCP1B, ACKR3, CGB7, BAK1, CYGB, TTC29, NOTCH1, PAQR6, SHROOM3, LRRC28, MICALL1, TRIM55, MBP, BLVRB, KIAA0319L, ZNF385A, EHD2, TUBGCP6, ZNF516, NR4A3, IGF2R, ZBTB3, TOM1, CHMP1B, MYO5A, FRRS1, CSTB, ZNF548, NPEPPS, CMKLR2, ZFP64, EREG, PINK1, AMOTL2, SLC25A15, ATAT1, CPSF4, CIAO2B, GPR137B, DAB2, SLC39A11, HDDC3, APLP2, PLEKHM1, TIGAR, PHLDA3, USP30, EBI3, PBXIP1, AREG, FBXO44, TGFBR3, NFIA, GABRB3, ASAH1, PTPRU, CHIC1, TG, BCL2L13, H6PD, TRIM32, GNPDA1, ERC2, MYOM2, PCED1B, CASKIN1, PTPRK, FAM76A, PRKCA, E2F7, COL27A1, SGK2, MICAL2, KCNQ3, SURF1, CALCOCO1, RPS27L, NEU1, PCDHB2, NADSYN1, FOXN3, PLEKHM3, NDUFAF8, PLCB4, ANK1, ADAMTSL4, TAF13, LY96, CAT, BSN, MIB2, CD24, ATP2B2, CAPS, HECTD3, GALC, ACTBL2, PARD3B, H2BC11, SLC44A3, LRATD1, ZNF425, PPP1R3D, RNF215, BTBD10, STXBP3, GIT1, GSN, BDNF, THSD1, F8, OCRL, CCDC191, USP35, CCNG2, PARD6G, PIP5K1A, TTC21A, ABTB2, CDKL3, GAMT, LGALS3, C22orf23, PROS1, ZRSR2, TRAM1L1, WDR47, AVPI1, GOLGB1, ZXDA, SERTAD1, NTN1, SYTL2, FAM78A, SLFN5, EHHADH, ZNF250, WHRN, EDEM2, SLC16A13, KCNJ12, KDM4B, RYR2, MORN4, TSPYL2, PML, CPA4, ACTA2, SLC38A7, ABTB3, CASP8, PPIP5K1, BBLN, ATG2A, TNFRSF10D, PSAP, TPRG1L, DUSP14, FAM43A, KCNJ6, DSEL, SSH1, RMDN1, STARD10, SAA1, GDF15, RBM47, NBEA, ZNF564, ATF7IP2, ELFN2, KCNH1, IFIH1, SMPD1, FBXO33, TLR3, POLR3GL, ZNF772, DPP7, EBF1, PCDHB16, CYP4F11, METRNL, MANBA, FBXO32, CTIF, SIRT4, HCFC2, ZSWIM6, TRAF4, MYO1F, TYMP, KLHL24, GNAQ, KIAA1614, RDH10, SPACA9, LCE1F, MARCHF8, IFI30, ZNF658, NME1-NME2, MTA2, KITLG, ARID5B, LMTK1, MRI1, UNC13D, ELL2, ZNF304, DTX2, FTL, TAPBP, ANO2, CCDC148, PEPD, HSD11B1L, TLE4, PIP4P1, PEX1, SCRIB, NOTCH3, CATSPERD, RNF122, ATG4A, LYNX1, APH1B, CCDC7, PDLIM1, GRAMD2A, DNAJC6, ABCD1, IRF9, NISCH, ZNF674, H3C6, S100A11, EDA2R, RAB44, TRPM4, DUSP1, COL7A1, TMEM150A, EFNB1, POLL, ZNF746, ATOSB, SLC17A5, INPP5D, ROM1, WDR5B, ARL2BP, PRR16, PLLP, EML2, HDAC4, THAP8, ERMAP, APLP1, AP1S1, TSC1, GBE1, IGSF9B, SBK3, SLC12A4, YBX3, LMNA, HECW1, CES2, TNRC6C, IGF1R, SNX21, SEZ6L2, SDHAF4, ECHDC2, SLC43A2, ZNF585B, LRRC75B, NMRK1, PMEPA1, PDCD1LG2, BCL6, ACOT8, KCNJ16, FAM131C, PPP1R3B, CRAT, NTN3, TNFSF4, CHST14, TMCC3, ZNF81, CYRIA, GNS, LURAP1L, SUMF1, XDH, ZNF235, HSDL1, KRT15, SLC12A6, CSAD, RNF6, CFAP251, KCNB1, GNAL, CSPG4, SEMA3C, CFAP206, CUL7, SLC25A30, CPLANE2, COQ10B, BIRC3, ZSCAN21, DUSP10, BCL10, CSF1, ESYT2, MYO6, PLEKHH1, EPHX2, EPHA5, RFX5, ZC3H10, COQ8A, SLC30A1, MLF2, PRRG1, NBPF8, TIGD2, ZKSCAN4, COL4A4, TRIAP1, PANK1, ATXN7L1, DEPDC7, HMOX1, HSPB8, CREBL2, PICK1, EVC, IRF5, TMEM134, ACYP2, MAST4, UCN2, UQCC1, ZNF350, MAGEE1, DSTYK, MON2, XPC, CBLB, DNAJB5, ZNF219, ARVCF, STAMBP, MAP3K7CL, CRPPA, PHYKPL, KCTD1, FAM3A, ACOX1, TRANK1, ABCA13, FSTL3, PPM1L, IL1RAP, ABCA7, RFNG, SATB1, VDR, PDCD4, ABL2, VAMP8, ZNF580, NIPAL1, DHRS7, CYB5D2, LAMA1, ATG16L2, CD46, ITGB4, VPS16, COL6A1, WHAMM, CD82, IGBP1, CUX1, SPTB, OSTM1, KNDC1, R3HDM2, TMEM25, GRN, PLXNB2, ZNF429, FAM227B, NEU3, ERO1B, OPTN, ODAPH, PFKFB2, PPP1R15A, CEP95, ARL8B, DYNC1H1, EDIL3, PROCR, RASSF6, PRDX5, STEAP2, AK1, AFF1, GABPB2, CSRNP1, ATXN1, CTTNBP2NL, NXN, NEK6, ZNF397, TLCD2, C3, GSAP, TSLIG3C, DMRTA1, ZNF91, TRAPPC9, CSRNP3, TRIM4, CADM1, TECPR2, UNC13B, CPN2, PPP1R3C, SLC24A1, KLHL4, PCMTD2, GBA1, LRRC8E, SAMTOR, GOLGA6L4, SPTLC3, RFK, TCP11L2, EGR2, PAOX, MINDY3, PIGV, ZNF621, ATG4D, SPATA6, SLC35D2, NUAK2, MAGEH1, SCRN2, HOMEZ, ZNF316, GAA, CD83, CDK18, COL4A5, SIGLEC14, ADM2, GANC, RAB33B, REXO2, MCC, CRISPLD2, VCF1, POU3F2, ZNF774, PRCP, C6orf120, SCD5, RAB1A, TMEM68, KAT2B, ACAD10, GREB1, CGNL1, AKAP19, PIK3R3, C1RL, KDM4C, GRHL3, PCDHB9, MAN2B1, PADI4, MEGF8, CEP170B, BMP8A, NRG1, STAT2, ZNF407, ARHGAP27, SYNRG, CCPG1, SEC11C, MAST3, LPCAT3, DNAH1, PCDHA4, OS9, RPL13A, WNT9A, FCHO2, ERCC6, ZNF79, EI24, JAG1, GRAMD4, PTBP3, SLC31A2, CFAP74, CDNF, SESN3, TAFA2, FMO4, FBXL2, ADAMTS7, DUSP22, SOCS4, RUSC2, HERC5, UNC5B, ZNF497, CRTAP, PHKB, SEMA3G, VILL, MLXIPL, IP6K2, COL15A1, PID1, COPS7A, MXD4, ABTB1, GNPTAB, NLRP1, ANKRD34A, TP53INP1, CLBA1, KLHL3, POPDC1, ATP7A, LITAF, ZBTB7A, IL31RA, KLC4, MKNK2, ARRB1, TRIM66, GALNT18, SHLD1, CIPC, FCSK, CPPED1, HES6, TP53INP2, CUL9, RAP2B, TAF3, RALGAPA2, FAM149B1, TERF2IP, HLA-F, BORCS5, SLAMF7, TM4SF1, PDE2A, KIAA1217, BTBD8, RNASEL, ACOT2, EAF1, GRIN2C, FRMD3, HOGA1, GM2A, ATP6V0A1, CASP10, FOXF1, PAEP, HRCT1, RAPGEF3, PLD3, ZNF197, TOLLIP, YAP1, BLOC1S4, MYPOP, ARSA, ASS1, CTBS, RNF123, TUFT1, SMCR8, TBC1D32, MFSD1, SRA1, PLSCR3, EDN2, CHMP3, FLRT2, NTNG2, MBD5, ZBTB4, FILIP1L, PARP3, IL6, MMP14, MST1, TRIM22, MAFB, HIBCH, LRRC46, SAMD12, TXNIP, TRIM67, EPN3, LYPLA2, SVIL, CTSO, SLC47A1, KIAA0513, PRPSAP2, CEP85L, TMEM63B, IGDCC4, MUC19, SCNN1D, TEAD3, MISO1, STARD5, JAG2, TMEM129, GLB1L, MCOLN1, ITGAX, TMEM53, CLN8, UBE2H, DUSP11, TNFSF14, RABL2A, PIGZ, PLPP6, MARCO, RPS6KA2, NPR1, WDR17, GYG1, POLH, MOSPD3, HAGH, CDKN1C, ZBED8L, SLC25A42, CFAP53, SQSTM1, BPNT1, TLL2, PLK3, GNPTG, SIK1, FBXW7, H1-2, RAB3A, ADRA2C, PCMTD1, MCOLN3, INSYN1, NATD1, SLC26A11, DTWD1, ZNF446, MVP, TMEM8B, ITGA3, WDR41, FKBP10, LDB1, HARBI1, TAP1, NRBP2, CPT1A, ASCC3, LYRM9, PAG1, BBS4, BGN, LAMP1, PLA2G4C, LIN37, PRKD2, SERINC2, LOXL4, ADPRM, ATPAF2, ISG15, NAGLU, TGM1, RALGPS1, YPEL3, COMMD3, SP140, PDE7B, ANO8, BSDC1, SHC2, MZF1, CMBL, BMPER, SGSH, ZFP14, FBXL20, IDS, ZP1, TCEANC, BCAS4, ATP6V1E1, FRMPD2, RNF144B, UPK3BL1, TEX9, EPS8L2, BTG2, ISCU, SLC49A4, FGD6, GLI4, SACK1H, KLHL30, SERPINB8, THAP6, NCEH1, RSPH3, OSCP1, FLG, ATP2B4, BLCAP, FAM13C, PEX12, LACC1, SLC29A3, SEMA3F, SERPINA1, NFKBIL1, CD79B, ESPNL, CSMD3, PGBD4, PODNL1, GLTP, KLF5, PSG3, CLCN7, PLK2, TMEM255B, INKA2, SERINC5, TAOK3, MFAP3L, CHRD, OBSCN, VWCE, NR3C1, RALGAPB, ZNF540, H2BC5, SPG11, TSPAN31, CCDC121, DBNDD1, CYTH2, GNAI1, SPATA25, DENND2C, SIPA1L1, RMC1, TMEM117, RRM2B, ABCA3, PRR14, ATF6B, SWT1, WWP1, ZKSCAN1, ADAMTS5, MGRN1, ZBTB7B, SH2D5, HSDL2, PLA2G6, NRCAM, CYSRT1, STAT4, DDIT4, TRIM5, HEMK2, PRKCZ, SNAI3, SACK1B, JMY, WASHC3, SCAND3, TP53I11, PCDHB3, TTC12, APBB2, SP110, DNASE2, WWC1, AMN1, PC, SESN1, PORCN, TANC1, SPINT1, SLC25A45, PPM1A, FAT3, PLCD3, CPEB2, ZNF226, REEP2, IFTAP, ZFYVE26, MTO1, STK17A, PPP1R14C, CREBRF, GLMP, GHR, RIOK3, PER1, STING1, ZNF671, ZFYVE28, SGK1, ALDH1A3, HGSNAT, IRAK1BP1, TRPV3, PELI3, MCRIP1, GMIP, PEX11G, SPTAN1, SMOC1, RGS20, MVB12B, KLRC1, ZNF213, SREBF2, FAS, BORCS6, STRADA, RBMS3, IER5L, SLC4A11, MOSPD1, NUDT14, RAB6B, BCDIN3D, KCTD11, MDM2, SLC16A5, SIRT2, SLC2A3, CASTOR2, RUSF1, BNC1, ATP6AP2, OSMR, PHYHIP, PLXNB3, DNAJC21, ADAM17, TBC1D2, TAB3, SRGAP3, GARNL3, ATP6AP1, NMNAT1, ARMCX3, CIC, AGRN, UNC93B1, CERCAM, RAPGEF5, ATP6V1F, STX12, DUSP6, RFX7, LRRC73, TBCEL, BKGD, EEF2, APOBEC3G, ZFP36, MR1, TBX15, SIPA1L2, PCDHGA9, RASSF9, PRUNE2, KLHL7, ARID4A, ARHGAP42, PRRT1, PHF11, SZT2, RIT1, DHRS12, SCRN3, PDE6G, DNAAF3, SCYL3, ZBED11, NLGN2, ITFG1, RASGRF1, SLC12A7, PLEK, DDIT3, C9orf78, RIN1, PPM1D, PCDHGC5, DERA, INTU, ARRDC2, GJA3, AHNAK2, CRADD, ADGRL2, TRIM2, ABHD4, NBPF12, CCSER2, TCAIM, ARHGEF17, COL5A1, GCHFR, NIT1, C2orf66, KATNIP, CD177, LBX2, MAPRE3, BCAS3, PHLDB1, SH2D2A, LTBR, SCAPER, ARL8A, TP73, ACER2, ZBTB40, NLRX1, CYFIP2, PTAFR, SLC67A1, PTPN4, RFESD, PLEKHG5, PDP1, SNX2, ZNF469, DOP1A, HRAS, S1PR3, PLEKHF1, NBR1, PLEKHG1, PHPT1, CARF, NPL, PHF21A, IL1A, STXBP2, DMPK, PCDHGB2, PCDHB11, DGKA, UAP1L1, TUBA1A, FLNC, BLOC1S2, TNFAIP8, RASL11A, CD33, C11orf71, PIGF, CNNM2, ANXA8, BAAT, SLC35D1, FAM168A, SIDT2, SHC3, EPB41, RMND5B, SH3BGRL, KLF9, ABCC10, SLC22A17, MAPK8IP3, P4HA2, CERS4, CYBRD1, CEBPB, TMEM64, APBB3, NTPCR, SOX4, KIF17, TMCC2, JUP, HIPK3, KCNAB2, NIPAL3, LHFPL2, VSIG1, HPD, LHX5, CENATAC, ENPP4, C12orf76, ECE1, ENTPD5, MT1E, NSD1, CYSTM1, FN1, FBXO2, FDXR, PLA2R1, SEPTIN4, RTL5, RRAD, ING4, CD109, CRACD, SLC75A1, SDC1, FRK, ITPKC, PTK2B, PIGP, TVP23C, NINJ1, YPEL2, RABL2B, CEACAM1, ZMAT3, PAPPA2, ZP3, RIPK4, SPOCK1, ZFHX2, ADAMTS13, TRIM26, TSNARE1, RSRP1, COBLL1, TTC33, MYOF, SAT2, OSBPL7, ZDHHC1, PIK3CD, CLCN5, IQCN, INSYN2A, SMG6, DCTN5, FBXO10, DCLK1, LRMDA, AMDHD2, CYP4F3, PRRC2B, HSD17B14, ERN1, SLC4A3, DCAKD, FAM110B, SEC61A1, EID2, IFT43, MYO7A, BLOC1S3, ZNF441, COQ8B, KLHL27, PEX39, ZNF561, SHC1, SLC6A17, ACP6, SLC26A7, P4HTM, RPS6KA1, VSIR, MROH1, VWA7, ADRB2, CDC42BPA, GPR108, SNAI2, WDR7, PTEN, ZNF419, FAM228B, ZNF467, RNF169, RND3, CCL2, NABP1, AK3, HSPB1, RTL8C, CLCN6, ATOSA, NOPCHAP1, ATG13, CTSD, ORAI3, SPTSSA, TUSC2, COL18A1, SLC9A9, ACBD3, TCTA, SUOX, GSTP1, RAB5B, CCDC92, STK11, CREG1, DYSF, TNFRSF14, TTC39A, RBCK1, PGAP1, ETHE1, LRFN4, TKFC, TCP11L1, COMMD6, ARL14, MAPKBP1, TSC2, TRIP6, WDTC1, KDM6B, SLC25A34, FCGRT, CASP6, APOBEC3F, RABGGTA, ZNF490, SLC7A8, TATDN3, TENT5A, CRYBG2, ICOSLG, ZSCAN20, ULBP2, VMAC, MRPL39, MOAP1, VPS37D, ATF3, SLC28A3, AP4E1, EXOC6B, YIPF3, CLSTN3, SPACA6, RALGAPA1, AP3S1, SH3D19, RILPL1, SLC2A12, EXOC1, TNRC18, RHOB, NHERF1, CCS, FADS3, WNT4, RBM43, ZBTB5, TRAPPC6A, DDR1, H2BC21, AKR1B10, IFI27L2, ADHFE1, PIM2, ZNF571, NKD2, SEC31B, NDST2, CFH, EMX1, FITM2, OPLAH, GDI1, AP5Z1, PSG5, DOCK3, EXO5, SLC46A3, IKZF2, SESN2, ALPK1, PRKCE, ANKRD13B, SGMS1, NBAS, INKA1, GEM, AEN, CAMLG, HABP2, MYLK, KCTD18, ZNF468, MXD1, GAD1, APOBEC3C, ZC3H6, TGFBRAP1, TMEM131, GCNT3, DNAJC16, ZNF423, TINF2, MEGF6, ZNFX1, FN3K, KCNK10, CCDC24, ABAT, SMIM26, FAM131A, TMTC3, CROCC, OSR1, PGBD2, TMEM184C, PLIN4, TECPR1, TNFRSF10B, CXCL16, FLCN, SORCS2, ZMYM6, TMOD2, PLXNB1, ZNF654, SLC27A1, CASP1, METTL8, PLTP, PTPRM, SCPEP1, PALLD, C1S, GSE1, FCHSD2, CLP1, LAMC3, HSPA4L, PNPLA2, CEP120, NOL3, ADAMTS6, PUS10, SEMA3E, PRDM1, RHBDF1, CAPG, OTUD1, TIGD6, CYS1, SUSD6, WDFY4, CERS5, PAPLN, MED23, MIEF2, LRP1, NPEPL1, FAM185A, NUDT18, NPC2, BACE1, ZFPM1, GPCPD1, VASN, EZH1, DNAJB9, CDKN2B, MAGED2, MAGI2, RMDN2, FTH1, ANXA8L1, ZNF470, CALR, GPX1, CORO1B, PCBP4, RABGAP1, PRODH, VIPAS39, ERAP2, ZNF264, S100A6, STPG1, PRMT9, OST4, MAMDC4, PREPL, FLYWCH1, SPRYD4, EPHA2, PKD2, WDR81, BRD10, C1QTNF1, TREM2, KLHL12, CACFD1, FANK1, ZNF623, F11R, TEPSIN, MGST2, SPATA20, KIF26B, HS1BP3, MTA3, AKIP1, RIMS3, FBXO22, MAPT, CRELD2, ADCY6, MMP15, DNAJC4, PLCL2, ULK1, ABCA5, RTL9, KLHDC7A, DPM3, ATP6V0C, ZNF223, AJUBA, CROT, GLIS2, GALE, ELL3, LIPA, PLXNA3, PI4K2A, SORL1, ZNF114, CLN3, PHF7, MRAS, P3H2, ALOX5, LONP2, IL7, ACBD4, PODXL, BMP1, DCTN6, S100A3, CCDC90B, DQX1, TCN2, CEMIP2, NKX2-5, SEMA4F, RPAP2, BBS1, SLC4A5, FGGY, RBKS, ETV7, CDIP1, GABARAP, VMA22, NDST1, EXOC4, RIC1, PIP5K1C, FRMD8, PRICKLE3, CPEB4, MAPK11, LCA5, RNF150, ZSWIM8, MARVELD1, CPE, GSDME, ARHGEF9, LOXL1, HMGCL, LMLN, IER3, PLEKHA6, MIEN1, ENC1, SYF2, ACHE, AHCYL2, BCLAF3, MFGE8, UNC13A, TMEM42, CDC42BPG, CFAP70, MXI1, TNFSF12, GGACT, GRIN3B, NICN1, VAMP2, POMZP3, PCLO, HHAT, ADTRP, BAX, SPATA18, TMEM65, MARCHF2, GLS2, DKK3, ATP7B, MSI2, ZER1, C11orf65, ZNF30, SNX29, GPHN, TEP1, CA5B, UGT2B7, RBM38, BBS12, IDUA, THBS3, TMEM127, HSF2BP, PRAG1, LIG4, NFAT5, LCAT, TAX1BP3, MPZL3, CCDC43, ZSCAN16, DUSP5, YJU2B, CHP1, TPPP, MBTPS1, YPEL5, PAQR7, FCGBP, S100A2, PLCXD2, SBK1, ABCA1, PGPEP1, DUSP16, PAK3, CAV2, AMZ2, LRRC27, MAML3, ID3, KCTD4, ZNF747, ZKSCAN5, ACCS, SKAP2, TOM1L2, ZNF687, PRRT3, CEBPD, UQCC6, SLC22A15, RASAL2, FBXL8, MAP2K3, PGF, SLFN12, NR1D1, ERGIC3, IQANK1, GALNT2, MON1B, BSCL2, IFT20, PRKCD, INPP1, CYP4F2, MTHFR, STON2, SLC2A8, GGT1, SHFL, MAP3K10, RNF19B, OSBPL3, NPAS1, JOSD2, TM7SF2, MAD1L1, PLEKHA8, ANKRD29, ETFBKMT, TTYH3, UBE2Q1, PCDHGB6, ARSD, PCDHGA7, SMUG1, PKD1L2, H2AC6, TMEM135, HMGXB3, SLC25A16, ACOT1, HBP1, LCE1B, BTBD19, LCE1E, SEPTIN9, FBN2, KIFAP3, TYSND1, VANGL2, IFI16, ARMCX1, SLC25A4, ANKAR, PLEKHM2, S100A10, NTN4, TMC7, NID2, RPS19, ZNF37A, RESF1, COL5A2, SYNE1, GSK3B, KDM5B, PPM1H, PLCD1, CEBPZOS, GRAMD1B, CSGALNACT1, PTPN22, SAT1, NDRG1, RHOC, KREMEN2, WIPF2, ZBTB22, GJD3, VPS41, BORCS7, MYOM3, TBC1D8B, PDE4C, TNFAIP1, GIPC1, MTURN, PIK3IP1, ANKRA2, KCTD13, WBP1L, ABCG4, SPRYD7, TRPM6, CEL, RHBDF2, ZNF517, SH3BGR, DAGLB, CHMP4A, VPS9D1, CGRRF1, ZBTB46, ZNF585A, RINL, P2RX4, PTP4A3, ITPRIP, TRIM3, LDAF1, PRKX, ICA1, ARL15, RAB40B, APLF, HMBOX1, SRPX, IRAK2, SYNC, ZBTB7C, GPC1, PPFIBP1, TMED4, SLC37A4, DUSP3, SELPLG, ZNF25, VPS13D, TSKU, AKAP9, PRKAB1, RRAGC, CCDC186, KIF3B, STOM, POM121C, STX6, FBXO25, PERP, PIP4K2C, TSPAN10, MAP3K9, ARB2A, EVI2A, ADAM23, LMF1, DENND6B, RHBDD1, RETREG1, FHL2, CES4A, RAB29, KDM4A, GPD1L, CELSR1, BBS9, SLC25A20, SLC48A1, CXCL2, PBX1, TNFRSF11B, GSS, LYST, TRA2A, EME2, TPP1, ZMAT5, TMEM187, PDZK1IP1, NCR3LG1, PPP4R3A, MAFA, CSTA, PDE3A, CRIM1, NUPR1, MRNIP, SNN, PTCHD4, FOSB, CPT2, SIAE, ZNF503, TMBIM1, IFT140, ACTR10, HIC1, WIPI1, CIMAP3, CYB561D1, FAM25A, ULBP1, IRGQ, PCGF3, DENND1C, TM7SF3, ANGPTL2, PRPF40B, CFLAR, GRHL1, ZNF195, CRELD1, CFAP96, BBS2, TSC22D1, LAMA3, SDSL, APP, TRIM8, GLIPR2, FRS3, CD68, IL10RB, RNF185, SEC22A, PCDHB14, ZNF600, WASHC2C, PIDD1, PRKAB2, TMEM86A, CCNG1, ADGRA2, CCDC97, AMIGO1, MTNAP1, LIPT1, TJP3, PCNP, HDAC11, CDH17, SLC9A1, FUCA1, RCBTB1, CSNK1G1, AGAP2, TSPYL1, DTX4, LRP10, BTBD9, ZDBF2, ADCK1, INSYN2B, PHLDB3, CTSA, VPS8, DHFR2, CPNE8, PSTPIP2, TMEM45A, MYO9B, DNAAF9, PCDHB10, ZNF563, DAW1, CAV1, PRICKLE2, NKX3-1, PRICKLE4, TGFBR1, IGFBP7, RAD52, CCDC71L, ARFGAP1, DNAI3, KIF16B, KMO, APAF1, EXT2, ZNF862, FNDC4, USP20, FRS2, CCNK, ZFP90, USP49, KBTBD7, ZNF337, CEACAM19, TMEM17, F2RL2, AGBL5, ZFP36L1, OVCA2, CDKN1A, HDAC10, PPL, ASTN2, ADCY5, ZDHHC24, ZNF596, ADGRF4, PITPNC1, PCGF1, CDKL5, PTPRE, BBS7, BBC3, NACC2, PCED1A, C18orf32, DHRS1, OASL, PTP4A1, ETFRF1, AGTRAP, SLC37A1, TMEM229B, STX16, VPS13C, DNAJC18, NUDT7, AIG1, SERPINE1, HES2, MEAK7, EFNA1, LATS2, RTL8A, ABLIM3, CCN1, CCDC13, SLC41A3, LIF, CPQ, ENDOV, GPR155, MAMDC2, NUAK1, CAPN1, PARP10, WDR45, GADD45A, ITGB2, ACAD11, GID4, CTSK, CAMKMT, TMEM120A, CDH10, MAK, KSR1, APOBEC3D, TRADD, DNAL4, MIMS2, ALOXE3, EID2B, SLC12A3, AP1S3, ARRDC4, IFITM10, ZDHHC9, HDAC5, TNFRSF10A, LTA4H, PEX16, SMPDL3A, SYTL1, MARF1, DYRK3, HPS1, FRMD5, TSPAN1, PCNX2, TLR5, ZNF383, NDUFS5, SFN, RABGAP1L, BCAM, MAP3K12, SYCE1L, XPR1, NCKAP5L, NECTIN4, MTIF3, TBCK, NEURL2, RNF208, SNCA, ZNF513, DDB2, SMPDL3B, ERG, RNPEP, CRYL1, CHRNB1, SLC16A4, PLD1, TMEM52, TMEM94, UMAD1, ITPRIPL2, VAT1, SLC25A21, STAP2, LRATD2, DNASE1L1, ZSCAN30, SHANK2, ARLN, THAP2, ATP6V0D2, ZNF791, AJAP1, ZNF76, ABCA12, SCN2A, JCAD, PTK7, BHLHE40, NFKBIZ, PPP2R5B, GPR85, ANXA4, ARHGEF3, PTRH1, TM4SF19, MBD6, UVSSA, ATP9A, SLC35E2B, ALDH4A1, LTBP3, ZNF160, MOSPD2, MLYCD, ZNF518A, PPP1R1A, SFT2D3, HPX, EDEM1, CLSTN2, ZNF211, PROX1, IGFN1, SPNS1, DTX3, NAP1L5, CST3, ATP6V1H, PNPO, MATK, FLVCR2, ZNF699, ALS2CL, GDPD1, KDM7A, KLLN, VPS28, ELAPOR1, MICA, POU3F1, FOSL2, TMEM179B, GASK1B, CDK20, FAM167A, SMIM14, PCDHGA10, PHYH, VPS11, GLIS1, PCTP, UBN2, TP53I3, HIC2, SIRT7, DMBT1, SMIM29, SLC60A1, SLC40A1, SMAD5, RNLS, KANK3, RAB27B, GABRD, DET1, ZBTB37, AQP11, PLBD2, ZNF449, SERPINB1, GALNT11, VPS37B, LPIN3, GXYLT1, MAPK13, PPP1R10, SFRP4, DSG2, WDR25, MMAA, DORIP1, TAPBPL, SDC4, SRSF8, PNRC1, MMP24OS, DRAM1, TRIM35, LAMB2, WBP1, TRAF3IP2, FER, TMEM92, DISP2, EMC10, ITGA2, GOLGA8R, AMER1, SLC35E3, IL24, TTLL6, PRAF2, MRPL49, DHX58, KCNN4, SUGCT, MC1R, HELZ2, CHMP2A, RGP1, SOD2, ARID3A, BRI3, STAT3, ERV3-1, HMCN2, WBP2, METTL27, ADAP1, PLEKHB1, ANKRD24, IDH2, PGAP3
